Paper: PMC5085110
Gene lists read by software from the paper's tables and supplementary files (Rummagene). Names were converted to human gene symbols, whatever the organism studied; row order is not kept.

Column: oncotarget-07-33662-s002.xlsx-Table_S1-Table_S_1_Summary_of_the_associations_between_120_SNPs_and_CAD_risk_in_signal_pathway-based_candidate_gene_study_in_Dis-Shanghai_cohort
Caption: 6, 7, 8, 9, 10, 11, 12, 13, 16, 18, 19, 20 and 22 (**Supplementary Table S.1**)
Genes (48): GSTM5, APOE, F5, PON1, BLVRA, UGT1A1, MMP13, IL18, CETP, THBS2, ALOX5AP, PPARG, MMP12, PTGS2, NOD1, MTTP, NOS3, CXCL9, LAMA4, LMNA, HFE, TXN, CAT, THPO, HMOX1, PON3, MMP2, F2, IL1RN, SDC2, ITGB1, NPR3, PPARA, SDC4, CD36, P2RY12, SERPINB2, CYP2J2, MBL2, PDGFRA, VWF, ITGA2, VCAM1, CCR2, LPL, LGALS2, HMOX2, TNNI3

Column: oncotarget-07-33662-s002.xlsx-Table_S2-Table_S_2_GWAS_scan_for_association_between_SNPs_of_NPR-C_HMOX-1_CAT_CXCL6_HFE_LAMA4_and_PON3_and_risk_of_CAD_in_Dis-Shandong_cohort
Caption: 6, 7, 8, 9, 10, 11, 12, 13, 16, 18, 19, 20 and 22 (**Supplementary Table S.1**)
Genes (7): LAMA4, NPR3, PON3, HMOX1, HFE, CXCL9, CAT
